Paper: PMC12073842
Source: Rummagene, which extracts columns of genes from supplementary tables. Genes are given as human symbols even where the study used another organism, and not in the table's order.

Column: medi-104-e39766.nxml-Table_2-Gene
Genes (9): ASXL3, KSR2, JAK2, EZH2, FANCC, RELN, MGA, TP53, MECOM
